Paper: PMC9123183
Gene lists read by software from the paper's tables and supplementary files (Rummagene). Names were converted to human gene symbols, whatever the organism studied; row order is not kept.

Column: 41598_2022_Article_12385.nxml--Biomarker
Caption: Heat map of biomarkers identified as significantly associated with events (as in Table **2**)  Significant adjusted associations of protein biomarkers with CV eventsOR (95% CI)NT-proBNPBNPTIMD4FGF-23GDF-15PSP-DSPON1VEGFDTNCAOC3IGFBP-7IL-1RT1TFF3TIMP1U-PARST2TROPGTFPIFCGR2ACOL18A1CXCL1IGLC2IGFBP-2IL6TGM2ACE2CCL18CD93IL1RL2MMP-2PGLYRP1CCL14Notch 3OSMRCCL24TIMP4TRAIL-R2UMODCD163ICAM1IL-27OPNRARRES2SERPINA5LTBP2CRTAC1GHIGFBP-1
Genes (41): ACE2 AOC3 CCL14 CCL18 CCL24 CD163 CD93 COL18A1 CRTAC1 CXCL1 FCGR2A GDF15 ICAM1 IGFBP1 IGFBP7 IL1R1 IL27 IL36R IL6 LTBP2 MMP2 NPPB OSMR PGLYRP1 PLAUR RARRES2 SERPINA5 SFTPD SPON1 SPP1 TFF3 TFPI TGM2 TIMD4 TIMP1 TIMP4 TNC TNFRSF10B TNFRSF11B UMOD VEGFD

Column: 41598_2022_12385_MOESM1_ESM.docx-2-Biomarker; 41598_2022_12385_MOESM1_ESM.docx-4-Unnamed_0
Caption: during follow-up (e.g. a case patient for MI could subsequently experience stroke) (supplementary Table **1**)  Supplementary Tables
Genes (36): ACE2 AOC3 CCL18 CCL24 CD163 CD93 COL18A1 CRTAC1 CXCL1 FCGR2A GDF15 ICAM1 IGFBP1 IGFBP7 IL1R1 IL36R IL6 LTBP2 MMP2 MMP9 NPPB OSMR PGLYRP1 PLAUR SERPINA5 SFTPD SPON1 SPP1 TFF3 TFPI TGM2 TIMD4 TIMP1 TNC TNFRSF11B VEGFD
